Paper: PMC3016627
Source: Rummagene, which extracts columns of genes from supplementary tables. Genes are given as human symbols even where the study used another organism, and not in the table's order.

Column: gm206.nxml--Genes
Caption: the thousand-fold (3 log) reduction in BCR-ABL transcript levels relative to the standardized baseline [**1**]  Summary of studies of the efficacy of IM treatment in relation to pharmacokinetic genetic variants*ABCB1ABCG2SLC22A1SLCO1B3CYP3A5AGP
Genes (6): ATP5MK, ABCB1, ABCG2, SLC22A1, CYP3A5, SLCO1B3
